Paper: PMC10157263
Source: Rummagene, which extracts columns of genes from supplementary tables. Genes are given as human symbols even where the study used another organism, and not in the table's order.

Column: CTM2-13-e1259-s002.docx-2-Unnamed_0
Caption: Supporting Information  Click here for additional data file
Genes (51): KRT6B, S100A9, SEMA7A, SIGLEC5, HMCN2, DOCK4, CRISP3, OAF, SASH1, LGALS3, KRT2, SERPINA1, LYVE1, SELENBP1, LGALS3BP, KRT81, ICAM3, QSOX1, SPARCL1, CTSD, RNASE2, CD5L, ROBO1, APOD, GOLM1, NRP1, AGRN, S100A8, CRTAC1, RNASE1, COL6A2, TIE1, PEBP4, LRG1, JUP, HBD, CD248, SERPINA5, FAM20C, RALGPS2, C4BPB, IGFBP3, ITGA2, LTF, BCAM, A2M, CDH5, ITIH1, AHCY, QPCT, CHGA
